Paper: PMC8289575
Gene lists read by software from the paper's tables and supplementary files (Rummagene). Names were converted to human gene symbols, whatever the organism studied; row order is not kept.

Column: MI2021-3192409.nxml--Unnamed_0
Genes (15): HGF IL10 IL13 IL15 IL17A IL18 IL1B IL2 IL3 IL4 IL5 IL6 IL7 IL9 MIF
